Gene lists read by software from the paper's tables and supplementary files (Rummagene). Names were converted to human gene symbols, whatever the organism studied; row order is not kept.

Genes (9): GAPDH, GATA4, GJA1, MESP1, MYH6, NKX2-5, RYR2, TBX5, TNNC1
Column: pone.0062506.s007.xls-Table_S4-Unnamed_2
Caption: (Sigma-Aldrich), and product ID of TaqMan(R) Gene Expression Assay (Applied Biosystems) are listed on **Table S4**  Probes and primers for quantitative real-time polymerase chain reaction (qRT-PCR).(XLS)  Click here for additional data file

Paper: PMC3647070
